Source: Rummagene, which extracts columns of genes from supplementary tables. Genes are given as human symbols even where the study used another organism, and not in the table's order.

Genes (25): AFAP1L1 AQP3 AURKA CITED1 CYP19A1 DCC GDF6 IL33R INSL3 ISM1 KCNMB1 LHCGR MAP3K21 MT1F MYH11 NELL2 NIPAL1 NTM PMAIP1 RCAN3 RP1 TENM1 TRIB1 TUBB2B WFDC1
Column: mcr-22-0623_table_s3_suppst3.xlsx-Sheet1-Table_S3_Differentially_expressed_genes_between_recurrent_and_primary_adult_type_ovarian_granulosa_cell_tumors; mcr-22-0623_table_s3_suppst3.xlsx-Sheet1-Unnamed_3
Caption: Differentially Expressed Genes  Click here for additional data file

Paper: PMC10150241
